Paper: PMC12562654
Source: Rummagene, which extracts columns of genes from supplementary tables. Genes are given as human symbols even where the study used another organism, and not in the table's order.

Column: ijms-26-10023.nxml-Table_A1-Gene_Symbol
Genes (55): SLC26A2 SLC39A5 LPAR1 GUCA2B GPR35 ADRA2A PCK1 ATP2A3 CYP2C18 ALDH1A2 CLCA1 PLAGL2 SYNE4 SLC9A2 CYP2B6 SATB2 CKMT2 PLA2G12B LY6G6D FCGBP CDH3 VAV3 SCNN1B PRSS8 MS4A12 ANPEP CAPN9 ELAVL2 MUC12 PADI2 HOXB13 SLC26A3 RUBCNL GPR143 TSPAN8 CA2 CA4 EPHX2 OSBPL3 AMACR AK4 MGAM MAP7D2 CEACAM7 GPR15LG ADGRF1 BTNL8 BEST2 ABCG2 MYOC PNLIPRP2 PLAC9 PRAC1 QPRT CLDN8

Column: ijms-26-10023.nxml-Table_A2-Gene_Symbol
Genes (41): SCG5 TCN1 DUSP4 ANO1 HOXC4 L1TD1 CLDN18 HOXA10-HOXA9 RAB27B AXIN2 SLC28A3 HOXC9 FGF20 HOXB6 CDX1 ADGRG6 TFAP2A ZBED2 HOXC6 CPS1 VSTM2A CLDN2 MSX1 HOXC10 WNT3 REG1A SBSPON REG4 HOXB5 EPHB3 KLK11 ASCL2 GREM1 SFRP2 PLA2G4A GPR137B KLK10 BMP7 CTSE INHBA SERPINB5

Column: ijms-26-10023.nxml-Table_1-Right-Sided_Colorectal_Cancer
Genes (17): PCK1 CLDN8 PRAC1 CYP2B6 PNLIPRP2 LY6G6D SATB2 ELAVL2 AMACR PLAGL2 GPR15LG HOXB13 CKMT2 SLC26A3 AK4 MUC12 MAP7D2

Column: ijms-26-10023.nxml-Table_1-Unnamed_6
Genes (17): CPS1 REG1A ADGRG6 SCG5 PLA2G4A HOXB6 KLK11 SERPINB5 KLK10 CLDN2 TCN1 L1TD1 DUSP4 SBSPON HOXC6 REG4 HOXA10-HOXA9
